Paper: PMC6176871 (part 4 of 6)
Gene lists read by software from the paper's tables and supplementary files (Rummagene). Names were converted to human gene symbols, whatever the organism studied; row order is not kept.

Column: mmc5.xlsx-S3-feature_symbol
Caption: is consistent with our preliminary data using the C1 Platform (Figures S1A and S1D; **Table S5**)  Table S5. Cluster Marker Genes in UC, C1 Data, Related to Figure 2
Genes (1326): AAR2, ABCA1, ABCC5, ABCE1, ABHD17C, ABL2, ABLIM3, ABR, ABRACL, ACACA, ACADVL, ACBD3, ACKR1, ACKR3, ACOT13, ACOX2, ACTMAP, ACTN1, ACTR6, ACVR1B, ACVRL1, ACYP2, ADAMTS13, ADAMTS4, ADAT2, ADGRE2, ADM, ADO, AFDN, AFF4, AGAP3, AGAP4, AGAP6, AHR, AKAP13, AKIRIN2, AKT3, ALDH3A2, ALDH9A1, ALKBH2, ALKBH3, ALKBH7, AMD1, AMMECR1L, ANAPC1, ANGPTL2, ANGPTL3, ANGPTL4, ANKRD10, ANKRD33B, ANO6, ANTXR2, ANXA4, AP2B1, AP5S1, APOC1, APOE, APOL1, ARAP2, ARF6, ARFGEF1, ARFRP1, ARHGAP17, ARHGEF26, ARHGEF3, ARHGEF40, ARIH1, ARL5B, ARMCX5-GPRASP2, ARMCX6, ARNT2, ARRDC3, ASB6, ASXL2, ATAD5, ATAT1, ATF3, ATF6, ATG16L2, ATG3, ATIC, ATP1B2, ATP1B3, ATP2A3, ATP5F1E, ATP5MC2, ATP6V1H, ATR, ATXN7L1, B3GALT2, B3GNT2, BACE1, BACH1, BAD, BAG1, BAHD1, BAIAP2, BASP1, BATF2, BBS9, BBX, BCAR1, BCAS4, BCL3, BCL6, BCORL1, BICRA, BIN1, BLTP1, BOD1, BOD1L1, BRAF, BRCA1, BRCC3, BRD10, BRI3, BRK1, BRMS1, BRPF3, BTBD6, BTN3A2, BZW2, C11orf96, C12orf76, C1orf52, C2CD2, C4orf36, C5orf15, C8orf82, C9orf85, CA5A, CADPS2, CAMTA1, CAND1, CANT1, CAPN7, CARD16, CARF, CARHSP1, CARS2, CASP4, CBL, CC2D2A, CCAR2, CCDC102B, CCDC122, CCDC171, CCDC43, CCDC66, CCDC68, CCDC7, CCDC71L, CCDC97, CCL8, CCM2, CCNC, CCND1, CCNG2, CCNL1, CCNL2, CCT4, CD34, CD46, CD69, CD82, CD99, CDC16, CDC25C, CDC27, CDC37, CDC37L1, CDC40, CDH11, CDH18, CDK11A, CDK19, CDK2, CDK2AP1, CDKN1A, CDKN1C, CDKN2AIP, CDS2, CEBPD, CEBPZ, CEBPZOS, CEP57L1, CEP70, CEP78, CERK, CFL1, CGAS, CGNL1, CH25H, CHCHD7, CHD1L, CHD2, CHD7, CHL1, CHLSN, CHMP1B, CHMP3, CHMP4B, CHN1, CHST15, CHSY1, CIAO1, CISH, CIZ1, CKAP4, CKS1B, CLASP1, CLCN3, CLCN5, CLDND1, CLK2, CLMB, CMIP, CNOT9, CNPPD1, CNTROB, COL16A1, COLEC11, COMMD10, COPS2, COQ10B, COQ6, COQ8A, COX18, COX7C, CPAMD8, CPEB1, CPEB4, CPOX, CRAMP1, CREB3, CREM, CRIPT, CRPPA, CRTC2, CRYBG3, CRYZL1, CSDE1, CSKMT, CSNK1A1, CSNK1E, CSNK1G3, CSTF2T, CTNS, CTSD, CWC22, CWC25, CYB561D2, CYGB, CYLD, CYTH2, CZIB, DAAM2, DAB2IP, DAP, DAZAP1, DAZAP2, DCHS1, DCP1A, DCTN4, DCTN6, DDAH2, DDT, DDX23, DDX39A, DDX42, DDX49, DDX52, DDX60L, DEDD, DEF8, DELE1, DENND4A, DESI1, DET1, DGKE, DGLUCY, DHX29, DHX33, DHX8, DIDO1, DLC1, DLG3, DLL1, DMKN, DNA2, DNAH17, DNAH5, DNAJB11, DNAJC14, DNAJC21, DNAJC7, DNMT1, DOK1, DPH2, DPH3, DRC9, DSTYK, DTX3, DUOX1, DUSP16, DUSP7, DYNLL2, DZIP1L, E2F3, EARS2, EBNA1BP2, ECH1, ECHDC2, ECI1, ECM1, EDA, EFCAB14, EFR3A, EGLN1, EGR3, EIF1, EIF1B, EIF2D, EIF2S1, EIF3A, EIF3B, EIF3I, EIF4EBP2, EIF5, EIF5A, EIF5B, EIF6, ELAC1, ELF2, ELL, ELOC, ELP1, EMC1, EMC10, EMCN, EMILIN1, EMP1, ENAH, ENGASE, ENPP2, ENSA, ENTPD4, EOLA2, EP400, EPB41L4A, EPC1, EPM2AIP1, EREG, ERGIC2, ERICH1, ERRFI1, ERV3-1, ESD, ETF1, ETS2, ETV1, EXOC6B, EXOSC6, FAAP20, FAF1, FAM107B, FAM120B, FAM124A, FAM133B, FAM13B, FAM168A, FAM204A, FAM20C, FAM219A, FAM228B, FAM53C, FANCC, FANCE, FAR2, FARP2, FAXDC2, FBLN5, FBRS, FBXO25, FBXO32, FBXO46, FEM1B, FGFR1, FGFR2, FGGY, FHOD3, FILIP1, FILIP1L, FKBP10, FKRP, FLYWCH1, FMOD, FOSB, FOSL1, FOSL2, FOXK2, FOXO3, FRAT2, FRG1, FSIP2, FSTL1, FTH1, FTL, FTSJ1, FUBP3, FUCA1, FUT8, FZD8, G3BP2, GABARAP, GABBR1, GABPB1, GABPB2, GABRA2, GADD45G, GALNT10, GALNT9, GATD3, GBP3, GCH1, GCLM, GDF11, GDPD3, GEMIN6, GFM1, GFM2, GFOD1, GGA1, GGA2, GGPS1, GK5, GLA, GLIS3, GLT8D2, GLUL, GLYR1, GM2A, GMEB1, GMPPB, GNAI2, GNAI3, GNG11, GNG2, GNG5, GNL3L, GNPNAT1, GNS, GOLGA8A, GOPC, GOT1, GPALPP1, GPATCH2L, GPR137B, GPRASP1, GPX4, GRB2, GRIA3, GRIA4, GRK5, GRPEL1, GSTM3, GSTO2, GTF3C6, GTPBP3, GUSB, GXYLT2, GYS1, H1-10, H1-2, H2AC6, H2AZ1, H2AZ2, H2BC5, H3-3B, HACL2, HADHA, HAPSTR1, HAS2, HAT1, HAUS5, HBS1L, HDGF, HELQ, HEXA, HEY1, HIBCH, HIF1A, HIF1AN, HIVEP2, HLA-E, HMG20B, HMGB2, HMGB3, HMGXB4, HNRNPAB, HNRNPC, HNRNPU, HOXA2, HOXA5, HPSE2, HRH1, HS3ST3B1, HSD17B4, HSD17B7, HSF1, HSF2, HSP90AB1, HSPA12A, HSPA1B, HSPA4, HSPA8, HSPA9, HTRA3, HYDIN, HYPK, IAH1, IBA57, ICAM1, ICE2, ICOSLG, IDUA, IER5, IFI35, IFI6, IFITM1, IFITM2, IFITM3, IFNGR2, IGF2, IGFBP4, IKZF5, IL15, IL15RA, IL1R1, IL1RAPL1, IL6ST, IL7, INTS8, IPMK, IPO7, IQCK, IRF1, IRF2BP2, IRF8, IRF9, ISG20, ISG20L2, ISOC1, ISY1, ITGA4, ITGA5, ITGA8, ITGAV, ITGB3, ITGB8, ITIH5, ITM2B, ITPKC, ITPRID2, JAK1, JARID2, JDP2, JHY, JMJD6, JOSD1, JUNB, KATNAL2, KBTBD7, KCMF1, KCNK12, KDM2A, KDM4A, KDM5C, KDM5D, KHDC4, KIF16B, KIF5B, KIFAP3, KIFBP, KIN, KLF11, KLF16, KLF9, KLHDC3, KLHL7, KLHL9, KNG1, KPNA4, L3MBTL2, LAMB3, LAMB4, LAMP2, LAMTOR4, LARP1B, LARP4, LAS1L, LAYN, LCMT1, LDAH, LIFR, LIG3, LIMK1, LIN7B, LIPG, LITAF, LLPH, LMNB2, LOXL3, LPAR6, LRP11, LRP12, LRRC42, LRRC58, LRRC59, LRRC8A, LRRN4CL, LSG1, LSMEM1, LTBR, LUC7L2, LUC7L3, LUM, LYPD3, MAFB, MALL, MAN1A2, MAP1LC3B, MAP2K3, MAP4K4, MAP4K5, MAPDA, MAPK10, MAPK1IP1L, MARCHF1, MARK3, MAST2, MAT2A, MATCAP1, MBOAT7, MCL1, MDN1, MEAF6, MEAK7, MECP2, MED1, MED11, MED12, MED19, MEF2D, MEMO1, METAP1D, MFN2, MFSD11, MGAM2, MICALL1, MICOS10, MIDN, MIMS2, MITD1, MMP14, MMP24OS, MMS22L, MON1B, MPST, MRGPRF, MRNIP, MROH8, MRPL20, MRPL24, MRPL30, MRPL33, MSANTD3, MSH2, MSH3, MSL2, MST1, MT-CYB, MTERF4, MTF1, MTFR1, MTIF2, MTPAP, MUC12, MUS81, MX1, MX2, MYC, MYCBP2, MYO10, N4BP2, NAA40, NAMPT, NANS, NAP1L1, NASP, NBDY, NBEAL1, NBPF20, NBPF8, NBPF9, NCK1, NCKAP5L, NCSTN, NDRG1, NDUFA12, NDUFA3, NDUFB11, NDUFS5, NELFE, NEMF, NEMP1, NES, NFATC2, NFE2L1, NFE2L2, NFIL3, NFKBIA, NFKBIB, NFKBIE, NFKBIZ, NFU1, NGDN, NHERF1, NINJ1, NLRC5, NMT1, NNMT, NOM1, NOSIP, NOTCH2, NOVA1, NPAS3, NPC2, NPIPB3, NPIPB5, NR1H4, NR4A3, NR6A1, NRBF2, NRIP1, NSMAF, NUBPL, NUCLEOLIN, NUDT1, NUDT12, NUDT4, NUP155, NUP98, NUSAP1, NXF1, OCLN, ORMDL1, OSBPL6, OSMR, OSTF1, OTULINL, P2RX4, P2RY1, P4HTM, PABPC1, PACRG, PAK3, PAMR1, PANX1, PAPOLA, PAPPA, PARD3B, PARD6G, PARP16, PAXBP1, PBLD, PBX1, PCBP2, PCBP3, PCCA, PCDH18, PCGF2, PCGF3, PCNX3, PCOLCE, PDCD11, PDCD6, PDE4B, PDE7A, PDHX, PDIA6, PDP1, PDXDC1, PDXK, PER1, PEX11B, PEX13, PEX19, PFDN2, PFKFB3, PGGHG, PGM2, PGM3, PHB2, PHF1, PHF13, PHF23, PHKA2, PHLDA1, PIEZO2, PIGBOS1, PIGK, PIGL, PIM1, PIM2, PIM3, PIP4P1, PIP4P2, PISD, PJA2, PJVK, PKD2L2, PKHD1L1, PKIG, PLA2G4A, PLAAT3, PLD1, PLEKHA8, PLEKHG1, PLEKHG2, PLIN3, PLK2, PLPP3, PLXDC2, PLXNB2, PMAIP1, PMF1, PMM1, PMPCA, PNO1, PNP, PNPLA6, PNPLA8, PNRC2, POLA2, POLDIP3, POLG2, POLR2G, POLR2K, POLR2L, POU2F1, PPARA, PPFIBP1, PPL, PPM1D, PPM1F, PPM1M, PPP1R15B, PPP1R8, PPP2R2D, PPP2R5D, PPP6R3, PPRC1, PPWD1, PRAF2, PRDM4, PREB, PRICKLE2, PRKCSH, PRMT6, PRMT7, PRPF3, PRR14, PRRG1, PRRG3, PRRT1, PSMB3, PSMD11, PSPH, PTGER4, PTGR3, PTGS2, PTMS, PTN, PTPA, PTPN14, PTPN2, PUF60, PUM1, PURA, PYDC1, PYGB, QDPR, QKI, QSER1, QSOX1, RAB11A, RAB11B, RAB13, RAB22A, RABGAP1L, RABGGTA, RAD51C, RAI1, RANBP3, RAP1A, RAPGEF1, RARS1, RASA1, RASSF5, RBBP5, RBM15, RBM23, RBM39, RBM4, RBM4B, RBM8A, RBP1, RBSN, RCAN1, RCSD1, REL, RELL1, REPIN1, RFX2, RFX5, RGPD6, RGPD8, RGS2, RHBDD1, RIC1, RIDA, RIF1, RILPL2, RIOK2, RIOX2, RIPK2, RLIM, RMDN3, RNASET2, RND3, RNF122, RNF130, RNF169, RNF212, RNF217, RNF220, RNF34, RNF38, RNF44, RNGTT, RNH1, ROMO1, RORA, RORB, RPGRIP1, RPGRIP1L, RPL10, RPL11, RPL13, RPL14, RPL18A, RPL19, RPL23A, RPL24, RPL27, RPL27A, RPL3, RPL31, RPL34, RPL38, RPL41, RPL6, RPL7, RPL8, RPLP1, RPLP2, RPP21, RPRD1A, RPS11, RPS12, RPS14, RPS15, RPS15A, RPS18, RPS23, RPS24, RPS27A, RPS29, RPS3, RPS3A, RRAS2, RRBP1, RREB1, RRM1, RRN3, RRP12, RSRP1, RTN4, RUNX1, RUVBL1, RXRA, RYBP, S1PR2, SAFB, SAFB2, SALL1, SAMD4A, SAMD5, SASS6, SAT2, SBNO2, SCAI, SCAMP4, SCAP, SCML1, SDAD1, SEC22A, SEC61A2, SEC62, SECISBP2, SELENBP1, SEPTIN1, SEPTIN10, SERF2, SERPINB6, SERPINE1, SERPINE3, SERPING1, SESN2, SETDB1, SFPQ, SGIP1, SGPL1, SH3D19, SH3GLB1, SH3PXD2A, SHC2, SHF, SHISA5, SHOC1, SHPRH, SIKE1, SIRPA, SIRT2, SIVA1, SKI, SKIL, SLC12A7, SLC16A1, SLC19A2, SLC25A26, SLC25A37, SLC25A42, SLC27A1, SLC2A3, SLC30A9, SLC35B2, SLC35E1, SLC35E2B, SLC35F6, SLC39A1, SLC3A1, SLC51A, SLC8A1, SLC9B1, SLITRK2, SLX4IP, SMAD2, SMAD3, SMAD7, SMIM14, SMOX, SMYD4, SNAI2, SNRNP35, SNRPA1, SNX16, SNX25, SOD2, SP100, SPACA6, SPINDOC, SPON2, SPPL2A, SQSTM1, SRFBP1, SRGAP2, SRP9, SRRD, SRRM2, SRSF11, SRSF12, SRSF2, SRSF5, SSBP2, STAT3, STAT5A, STAU2, STC1, STEEP1, STK11, STK3, STMN2, STON1, STRIP1, STRN3, STRN4, STX12, STX17, STX6, STXBP3, SUGP1, SULF2, SUSD2, SVBP, SYMPK, SYNGAP1, SYNGR1, SYNGR2, SYNJ1, SYNPO, TAF13, TAF1D, TAGLN2, TALDO1, TAMALIN, TANC2, TAOK3, TBC1D15, TBC1D30, TBC1D32, TBCE, TCEAL9, TCF7L2, TCIM, TCP1, TDO2, TECPR1, TECR, TESK2, TFPI2, TGFB1, TGFBR2, THUMPD2, TIMM29, TJP2, TLNRD1, TM4SF1, TM9SF3, TMED10, TMED5, TMED9, TMEM106B, TMEM109, TMEM150C, TMEM158, TMEM165, TMEM167B, TMEM170A, TMEM179B, TMEM192, TMEM245, TMEM47, TMEM51, TMEM54, TMEM59, TMEM70, TMEM87A, TMEM9B, TMF1, TNFAIP3, TNFRSF19, TNFRSF1A, TNFSF12, TNFSF9, TNPO3, TNRC18, TOGARAM1, TP53RK, TPRA1, TPT1, TRA2A, TRAF3, TRAK2, TRAPPC13, TRAPPC2L, TRAPPC4, TRIB1, TRIM27, TRIM28, TRIM33, TRIM52, TRIM56, TRMT1L, TRMT5, TRNAU1AP, TSPAN17, TSPAN33, TSPAN4, TSPO, TSSC4, TTC7A, TTLL3, TTLL5, TUBD1, TUBGCP4, TUG1, TULP2, TUSC3, TWIST2, TXNDC17, TYMP, TYSND1, TYW3, UBALD2, UBAP1, UBAP2L, UBC, UBE2H, UBE2L6, UBE2Q2, UBE2R2, UBL3, UBP1, UBXN7, UCHL5, ULK2, UMPS, UNC5B, URGCP, USP12, USP13, USP20, USP24, USP37, USP38, USP45, USP47, UVSSA, VAMP5, VASH2, VASN, VCPIP1, VEGFA, VMP1, VPS13C, VPS13D, VPS52, WASHC2C, WASL, WBP2, WDR13, WDR33, WDR70, WDR74, WDR83OS, WHRN, WTAP, XPNPEP1, XPNPEP3, XPR1, YBEY, YEATS2, YES1, YIPF4, YWHAE, YWHAZ, ZBED1, ZBED6, ZBTB11, ZBTB21, ZC3H14, ZCCHC10, ZCCHC2, ZCCHC24, ZDHHC11B, ZDHHC9, ZFAND5, ZFP28, ZFP36, ZFP36L1, ZFYVE27, ZHX3, ZKSCAN5, ZMIZ2, ZMYM2, ZMYM6, ZNF134, ZNF140, ZNF142, ZNF195, ZNF227, ZNF250, ZNF254, ZNF318, ZNF33A, ZNF345, ZNF385D, ZNF397, ZNF398, ZNF432, ZNF44, ZNF460, ZNF493, ZNF496, ZNF527, ZNF529, ZNF548, ZNF644, ZNF646, ZNF655, ZNF665, ZNF697, ZNF704, ZNF718, ZNF740, ZNF746, ZNF764, ZNF766, ZNF791, ZNF814, ZNF844, ZSCAN18, ZSWIM6, ZW10

Column: mmc5.xlsx-S1-Unnamed_0
Caption: is consistent with our preliminary data using the C1 Platform (Figures S1A and S1D; **Table S5**)  Table S5. Cluster Marker Genes in UC, C1 Data, Related to Figure 2
Genes (830): A2M, AASDH, AASDHPPT, AASS, ABCA10, ABCA6, ABCA8, ABI1, ABRAXAS2, ABTB1, ACBD5, ACIN1, ACO1, ACTG1, ADAM10, ADAM28, ADAM9, ADAMDEC1, ADAMTSL3, ADD3, ADGRL2, ADH1B, ADI1, ADNP, AEBP2, AFAP1, AGO3, AHNAK, AHSA1, AIDA, AK2, AKR1B1, AMOT, ANGPTL1, ANK2, ANKRD27, ANKRD36B, ANKRD40, ANKRD50, ANXA1, AP1M1, AP3M1, APOBEC3C, APOBEC3D, APOL3, APOL4, AQP3, ARG2, ARHGAP21, ARHGAP35, ARHGEF10, ARID1A, ARID5B, ARMC1, ARNT, ARSB, ASCC1, ASH1L, ASMTL, ATG13, ATP6V1E1, ATPSCKMT, ATRN, AUP1, BABAM2, BAG6, BANF1, BAZ2B, BBS2, BBS7, BDH2, BICC1, BICRAL, BIRC6, BKGD, BLTP3A, BLVRB, BMI1, BMP1, BOLA1, BRD7, BTG3, C11orf58, C5AR1, C6orf120, C9orf72, CADM1, CALCRL, CAPZA1, CASP6, CASP7, CAT, CBLB, CCAR1, CCDC152, CCDC47, CCDC88A, CCL11, CCL13, CCL2, CCND2, CCND3, CCNT1, CCS, CCT5, CD248, CD2AP, CD302, CD4, CD44, CD55, CD81, CDC42BPA, CDC42SE1, CDC50A, CDCP1, CDK10, CDK13, CDK5RAP3, CDV3, CEP63, CERS5, CFAP20, CFD, CFH, CHD1, CHD3, CHD4, CHD9, CHPT1, CILK1, CKAP5, CLEC14A, CLEC2B, CLEC3B, CLIC1, CLIC6, CLK1, CLN3, CLOCK, CLPTM1L, CMTR1, CNN3, CNOT4, CNTN4, COG4, COL14A1, COL15A1, COL3A1, COL6A5, COMMD4, COX10, COX7A2L, CPD, CPLANE1, CPQ, CPSF3, CRAT, CRISPLD2, CS, CTDNEP1, CTSC, CTTN, CUL5, CUTA, CXCL12, CYBRD1, CYP4V2, DAB2, DCAF11, DCAF6, DCN, DCPH1, DDIT3, DDX27, DDX6, DENND10, DENND5A, DERL2, DGCR2, DHX40, DICER1, DIPK1A, DKC1, DKK3, DLG4, DNAJA1, DNAJA2, DNAJC3, DNASE2, DPY19L1, DPY19L4, DPYD, DPYSL2, DRC8, DTWD1, DTX3L, DYNC1LI1, DYNLRB1, DYRK1A, E2F6, ECI2, EDIL3, EEF1A1, EEF2, EHD1, EIF1AD, EIF2S3, EIF3C, EIF3E, ELK4, ELN, EMC2, EMP2, EMP3, ENPP1, ENTPD7, EP300, EPB41L2, EPB41L5, EPHA3, EPHA7, EPS15, ERC1, ERCC3, ERP44, ETV3, EVI5, EXOC3L4, EXOSC8, EXTL2, EYA4, F11R, FABP5, FAHD1, FAM110B, FAM114A2, FAM171A1, FAM177A1, FAM180A, FAM199X, FAM221A, FAM43A, FAM8A1, FAT4, FBLN1, FBLN2, FBN1, FBRSL1, FBXL7, FBXO11, FBXO3, FBXO33, FBXO44, FBXW4, FCGRT, FGF13, FGF7, FKBP9, FMC1, FNDC1, FOXRED2, G2E3, GALNT11, GAN, GANC, GAS7, GASK1B, GBP1, GCC2, GDF15, GEMIN5, GFRA1, GGT5, GHR, GIGYF1, GLS, GMNN, GOLGA2, GOLGA6L9, GPBP1, GPC6, GPD1L, GPNMB, GPR161, GPR63, GSK3A, GSN, GSR, GTF2F1, GTF2IRD2B, GULP1, H6PD, HAAO, HAPLN1, HCFC1, HDAC1, HDLBP, HEATR5A, HELZ, HELZ2, HLA-DRA, HMGN1, HNRNPA1, HNRNPH1, HNRNPR, HNRNPUL1, HOOK3, HOXA3, HP1BP3, HPS5, HSCB, HSD17B11, ICE1, ID2, ID3, ID4, IFI16, IFI44, IFT38, IFT88, IL11RA, IL13RA1, ING2, ING3, ING4, INPPL1, INTS6, ITFG1, ITM2C, JTB, KANSL1, KANSL1L, KAT6B, KBTBD6, KCNE3, KCNS3, KCTD3, KCTD6, KDM7A, KDSR, KEAP1, KHDRBS3, KIAA0586, KITLG, KLF4, KLHDC2, KLHL8, KMT2D, KRT10, KRTCAP2, KSR1, LAMA2, LAMB2, LAMTOR1, LAMTOR5, LAPTM4A, LARS1, LDOC1, LEAP2, LMAN1, LNPK, LOC389831, LONRF1, LPAR1, LPGAT1, LRIG2, LRP1, LSM6, LSP1, LTBP4, MACO1, MAF, MAGED1, MAGED4B, MAGT1, MAN1A1, MAP3K4, MAPK14, MARCHF7, MARCKS, MARCKSL1, MATN2, MAU2, MBNL1, MBNL2, MCM3AP, MCM7, MCM8, MCM9, MCPH1, MCTP1, MED13L, MED17, MEGF9, METTL25, METTL9, MFAP4, MIGA1, MITF, MLH3, MLXIP, MMUT, MNS1, MPHOSPH8, MRC2, MRPL18, MRPL34, MSANTD4, MSH6, MTARC2, MTF2, MTG2, MTHFR, MTLN, MTMR3, MTOR, MXRA8, MYLIP, MYNN, MYO15B, MYO6, MYSM1, NAA15, NAALADL2, NBAS, NBPF10, NBPF12, NBR1, NDNF, NDUFA8, NDUFAF4, NDUFB1, NECAP1, NECTIN3, NEDD8, NEK1, NFATC2IP, NFIA, NID1, NIPSNAP2, NKX3-1, NLGN2, NMRAL1, NNT, NOL8, NOMO1, NONO, NOP2, NOP58, NOTCH1, NPIPA1, NR1D1, NR2F1, NR4A2, NREP, NSMCE4A, NSRP1, NTAN1, NUCKS1, NUDCD3, NUDT3, NUMBL, NUP93, NYNRIN, OAF, ODF2L, OMG, OS9, OSBPL8, P2RX1, P3H3, PABPC3, PACSIN2, PAFAH1B1, PAFAH1B2, PALS1, PARG, PARP9, PCBP1, PCDH11Y, PCDH19, PCDH7, PCDHGA7, PCF11, PCMTD1, PCYOX1, PDCD6IP, PDE4D, PDE5A, PDHB, PDP2, PDS5A, PDZD11, PGRMC1, PHACTR1, PHACTR2, PHF20L1, PHF21A, PHIP, PHYHD1, PIAS3, PID1, PIP4K2B, PITPNM2, PLAGL1, PLEKHH3, PLEKHO2, PLK3, PLPP1, PLSCR4, PLTP, PLXND1, PMP22, PNKD, PNMA1, POLI, POLR2A, POLR2J, PPARGC1A, PPIC, PPIF, PPM1B, PPP1CC, PPP1R14A, PPP1R2, PPP2R3A, PRCP, PRDM5, PRDX3, PREP, PRICKLE1, PRKAR1A, PRMT2, PRMT3, PRNP, PROS1, PRPF38B, PRTFDC1, PSAP, PSMB4, PSMC5, PSMD12, PSMD3, PTBP1, PTCD3, PTEN, PTGFRN, PTK7, PTPRS, PUM2, PUS10, PYROXD2, QRICH2, RAB11FIP2, RAB34, RAB5C, RACK1, RALGAPA1, RALY, RAP2A, RB1CC1, RBBP6, RBM12, RBM17, RBM19, RBPJ, RC3H2, RDH10, RECK, RETREG3, REV3L, RHOA, RHOT1, RLF, RMND5A, RNF10, RNF138, RNF139, RNF167, RNF41, RO60, RPA2, RPAP2, RPL12, RPL21, RPL35, RPS10, RPS27, RPS28, RPS6KC1, RPS9, RSF1, RTL6, RUFY2, RUNX1T1, S100A4, SAMHD1, SAP18, SAR1A, SART1, SASH1, SATB1, SCAMP1, SCARA5, SCD5, SCN7A, SDCBP, SDF4, SDHA, SDHB, SEC23IP, SEC61G, SELENOP, SELENOT, SEMA3E, SEMA4C, SENP1, SENP5, SENP7, SEPTIN2, SERPINB1, SERPINE2, SETX, SF3B2, SFSWAP, SGCD, SGCE, SGMS1, SH3RF1, SIAE, SIDT2, SIRT1, SKAP2, SKIC8, SLAIN2, SLC10A1, SLC12A2, SLC16A3, SLC25A25, SLC26A2, SLC27A3, SLC35G2, SLC38A10, SLC39A9, SLC40A1, SLC71A2, SLC8B1, SLC9A6, SLIT2, SLITRK4, SMARCA2, SMARCAD1, SMARCAL1, SMARCD2, SMC1A, SMC5, SMC6, SMG1, SMPDL3A, SNAPC3, SND1, SNRNP200, SNRPA, SNX1, SNX24, SNX5, SNX7, SOCS3, SON, SPIDR, SPIRE2, SPRED2, SPTBN1, SREK1IP1, SRRT, SRSF3, SSBP3, ST6GALNAC6, ST8SIA4, STAG1, STARD9, STAT2, STIM1, STMN3, STOX2, STX10, SUCLG1, SULF1, SUOX, SUZ12, SYAP1, TAF1, TAF3, TAF5L, TANK, TAX1BP1, TBC1D14, TBC1D2B, TBC1D5, TCEA1, TCEAL7, TCEAL8, TEF, TENT5A, TFPT, TGS1, THAP12, THBS1, THOC2, THRAP3, TIAL1, TIFA, TIMP3, TJP1, TLE3, TLE4, TLK2, TMCO6, TMED7, TMEM128, TMEM129, TMEM144, TMEM176B, TMEM214, TMEM248, TMEM37, TMEM43, TMEM9, TMX1, TNFAIP1, TNFAIP6, TNKS2, TNRC6A, TNRC6B, TNRC6C, TNXB, TOB1, TOMM70, TOPORS, TOX4, TPD52L2, TPR, TRAPPC2, TRIM38, TRIOBP, TRMT10B, TRPM7, TRPS1, TSC22D2, TSEN34, TSKU, TSPYL1, TSPYL2, TTC3, TTC9C, TTL, TVP23C, TXLNA, TXNDC15, UBA52, UBE2D2, UBE2E1, UBE2E3, UBE2I, UBE4B, UBTF, UCHL3, UNC5D, UPF2, UQCC2, UQCRH, UROS, USP18, USP22, USP33, USP40, USP9Y, UTP20, VAT1, VBP1, VCAN, VCPKMT, VIRMA, VPS11, VPS35, VSTM4, WAC, WASHC5, WBP11, WDR12, WDR26, WDR43, WDR6, WNT4, WSB1, YIPF3, YLPM1, ZBTB20, ZBTB24, ZBTB35, ZBTB43, ZC2HC1A, ZC3H4, ZC3H6, ZC3H8, ZCCHC14, ZCCHC8, ZDHHC20, ZDHHC5, ZFP36L2, ZFP91, ZFX, ZHX2, ZMYM5, ZNF106, ZNF175, ZNF266, ZNF326, ZNF37A, ZNF420, ZNF471, ZNF518A, ZNF544, ZNF669, ZNF674, ZNF721, ZNF816, ZNG1F, ZWILCH

Column: mmc5.xlsx-S1-feature_symbol
Caption: is consistent with our preliminary data using the C1 Platform (Figures S1A and S1D; **Table S5**)  Table S5. Cluster Marker Genes in UC, C1 Data, Related to Figure 2
Genes (828): A2M, AASDH, AASDHPPT, AASS, ABCA10, ABCA6, ABCA8, ABI1, ABRAXAS2, ABTB1, ACBD5, ACIN1, ACO1, ACTG1, ADAM10, ADAM28, ADAM9, ADAMDEC1, ADAMTSL3, ADD3, ADGRL2, ADH1B, ADI1, ADNP, AEBP2, AFAP1, AGO3, AHNAK, AHSA1, AIDA, AK2, AKR1B1, AMOT, ANGPTL1, ANK2, ANKRD27, ANKRD36B, ANKRD40, ANKRD50, ANXA1, AP1M1, AP3M1, APOBEC3C, APOBEC3D, APOL3, APOL4, AQP3, ARG2, ARHGAP21, ARHGAP35, ARHGEF10, ARID1A, ARID5B, ARMC1, ARNT, ARSB, ASCC1, ASH1L, ASMTL, ATG13, ATP6V1E1, ATPSCKMT, ATRN, AUP1, BABAM2, BAG6, BANF1, BAZ2B, BBS2, BBS7, BDH2, BICC1, BICRAL, BIRC6, BKGD, BLTP3A, BLVRB, BMI1, BMP1, BOLA1, BRD7, BTG3, C11orf58, C5AR1, C6orf120, C9orf72, CADM1, CALCRL, CAPZA1, CASP6, CASP7, CAT, CBLB, CCAR1, CCDC152, CCDC47, CCDC88A, CCL11, CCL13, CCL2, CCND2, CCND3, CCNT1, CCS, CCT5, CD248, CD2AP, CD302, CD4, CD44, CD55, CD81, CDC42BPA, CDC42SE1, CDC50A, CDCP1, CDK10, CDK13, CDK5RAP3, CDV3, CEP63, CERS5, CFAP20, CFD, CFH, CHD1, CHD3, CHD4, CHD9, CHPT1, CILK1, CKAP5, CLEC14A, CLEC2B, CLEC3B, CLIC1, CLIC6, CLK1, CLN3, CLOCK, CLPTM1L, CMTR1, CNN3, CNOT4, CNTN4, COG4, COL14A1, COL15A1, COL3A1, COL6A5, COMMD4, COX10, COX7A2L, CPD, CPLANE1, CPQ, CPSF3, CRAT, CRISPLD2, CS, CTDNEP1, CTSC, CTTN, CUL5, CUTA, CXCL12, CYBRD1, CYP4V2, DAB2, DCAF11, DCAF6, DCN, DCPH1, DDIT3, DDX27, DDX6, DENND10, DENND5A, DERL2, DGCR2, DHX40, DICER1, DIPK1A, DKC1, DKK3, DLG4, DNAJA1, DNAJA2, DNAJC3, DNASE2, DPY19L1, DPY19L4, DPYD, DPYSL2, DRC8, DTWD1, DTX3L, DYNC1LI1, DYNLRB1, DYRK1A, E2F6, ECI2, EDIL3, EEF1A1, EEF2, EHD1, EIF1AD, EIF2S3, EIF3C, EIF3E, ELK4, ELN, EMC2, EMP2, EMP3, ENPP1, ENTPD7, EP300, EPB41L2, EPB41L5, EPHA3, EPHA7, EPS15, ERC1, ERCC3, ERP44, ETV3, EVI5, EXOC3L4, EXOSC8, EXTL2, EYA4, F11R, FABP5, FAHD1, FAM110B, FAM114A2, FAM171A1, FAM177A1, FAM180A, FAM199X, FAM221A, FAM43A, FAM8A1, FAT4, FBLN1, FBLN2, FBN1, FBRSL1, FBXL7, FBXO11, FBXO3, FBXO33, FBXO44, FBXW4, FCGRT, FGF13, FGF7, FKBP9, FNDC1, FOXRED2, G2E3, GALNT11, GAN, GANC, GAS7, GASK1B, GBP1, GCC2, GDF15, GEMIN5, GFRA1, GGT5, GHR, GIGYF1, GLS, GMNN, GOLGA2, GOLGA6L9, GPBP1, GPC6, GPD1L, GPNMB, GPR161, GPR63, GSK3A, GSN, GSR, GTF2F1, GTF2IRD2B, GULP1, H6PD, HAAO, HAPLN1, HCFC1, HDAC1, HDLBP, HEATR5A, HELZ, HELZ2, HLA-DRA, HMGN1, HNRNPA1, HNRNPH1, HNRNPR, HNRNPUL1, HOOK3, HOXA3, HP1BP3, HPS5, HSCB, HSD17B11, ICE1, ID2, ID3, ID4, IFI16, IFI44, IFT38, IFT88, IL11RA, IL13RA1, ING2, ING3, ING4, INPPL1, INTS6, ITFG1, ITM2C, JTB, KANSL1, KANSL1L, KAT6B, KBTBD6, KCNE3, KCNS3, KCTD3, KCTD6, KDM7A, KDSR, KEAP1, KHDRBS3, KIAA0586, KITLG, KLF4, KLHDC2, KLHL8, KMT2D, KRT10, KRTCAP2, KSR1, LAMA2, LAMB2, LAMTOR1, LAMTOR5, LAPTM4A, LARS1, LDOC1, LEAP2, LMAN1, LNPK, LONRF1, LPAR1, LPGAT1, LRIG2, LRP1, LSM6, LSP1, LTBP4, MACO1, MAF, MAGED1, MAGED4B, MAGT1, MAN1A1, MAP3K4, MAPK14, MARCHF7, MARCKS, MARCKSL1, MATN2, MAU2, MBNL1, MBNL2, MCM3AP, MCM7, MCM8, MCM9, MCPH1, MCTP1, MED13L, MED17, MEGF9, METTL25, METTL9, MFAP4, MIGA1, MITF, MLH3, MLXIP, MMUT, MNS1, MPHOSPH8, MRC2, MRPL18, MRPL34, MSANTD4, MSH6, MTARC2, MTF2, MTG2, MTHFR, MTLN, MTMR3, MTOR, MXRA8, MYLIP, MYNN, MYO15B, MYO6, MYSM1, NAA15, NAALADL2, NBAS, NBPF10, NBPF12, NBR1, NDNF, NDUFA8, NDUFAF4, NDUFB1, NECAP1, NECTIN3, NEDD8, NEK1, NFATC2IP, NFIA, NID1, NIPSNAP2, NKX3-1, NLGN2, NMRAL1, NNT, NOL8, NOMO1, NONO, NOP2, NOP58, NOTCH1, NPIPA1, NR1D1, NR2F1, NR4A2, NREP, NSMCE4A, NSRP1, NTAN1, NUCKS1, NUDCD3, NUDT3, NUMBL, NUP93, NYNRIN, OAF, ODF2L, OMG, OS9, OSBPL8, P2RX1, P3H3, PABPC3, PACSIN2, PAFAH1B1, PAFAH1B2, PALS1, PARG, PARP9, PCBP1, PCDH11Y, PCDH19, PCDH7, PCDHGA7, PCF11, PCMTD1, PCYOX1, PDCD6IP, PDE4D, PDE5A, PDHB, PDP2, PDS5A, PDZD11, PGRMC1, PHACTR1, PHACTR2, PHF20L1, PHF21A, PHIP, PHYHD1, PIAS3, PID1, PIP4K2B, PITPNM2, PLAGL1, PLEKHH3, PLEKHO2, PLK3, PLPP1, PLSCR4, PLTP, PLXND1, PMP22, PNKD, PNMA1, POLI, POLR2A, POLR2J, PPARGC1A, PPIC, PPIF, PPM1B, PPP1CC, PPP1R14A, PPP1R2, PPP2R3A, PRCP, PRDM5, PRDX3, PREP, PRICKLE1, PRKAR1A, PRMT2, PRMT3, PRNP, PROS1, PRPF38B, PRTFDC1, PSAP, PSMB4, PSMC5, PSMD12, PSMD3, PTBP1, PTCD3, PTEN, PTGFRN, PTK7, PTPRS, PUM2, PUS10, PYROXD2, QRICH2, RAB11FIP2, RAB34, RAB5C, RACK1, RALGAPA1, RALY, RAP2A, RB1CC1, RBBP6, RBM12, RBM17, RBM19, RBM8A, RBPJ, RC3H2, RDH10, RECK, RETREG3, REV3L, RHOA, RHOT1, RLF, RMND5A, RNF10, RNF138, RNF139, RNF167, RNF41, RO60, RPA2, RPAP2, RPL12, RPL21, RPL35, RPS10, RPS27, RPS28, RPS6KC1, RPS9, RSF1, RTL6, RUFY2, RUNX1T1, S100A4, SAMHD1, SAP18, SAR1A, SART1, SASH1, SATB1, SCAMP1, SCARA5, SCD5, SCN7A, SDCBP, SDF4, SDHA, SDHB, SEC23IP, SEC61G, SELENOP, SELENOT, SEMA3E, SEMA4C, SENP1, SENP5, SENP7, SERPINB1, SERPINE2, SETX, SF3B2, SFSWAP, SGCD, SGCE, SGMS1, SH3RF1, SIAE, SIDT2, SIRT1, SKAP2, SKIC8, SLAIN2, SLC10A1, SLC12A2, SLC16A3, SLC25A25, SLC26A2, SLC27A3, SLC35G2, SLC38A10, SLC39A9, SLC40A1, SLC71A2, SLC8B1, SLC9A6, SLIT2, SLITRK4, SMARCA2, SMARCAD1, SMARCAL1, SMARCD2, SMC1A, SMC5, SMC6, SMG1, SMPDL3A, SNAPC3, SND1, SNRNP200, SNRPA, SNX1, SNX24, SNX5, SNX7, SOCS3, SON, SPIDR, SPIRE2, SPRED2, SPTBN1, SREK1IP1, SRRT, SRSF3, SSBP3, ST6GALNAC6, ST8SIA4, STAG1, STARD9, STAT2, STIM1, STMN3, STOX2, STX10, SUCLG1, SULF1, SUOX, SUZ12, SYAP1, TAF1, TAF3, TAF5L, TANK, TAX1BP1, TBC1D14, TBC1D2B, TBC1D5, TCEA1, TCEAL7, TCEAL8, TEF, TENT5A, TFPT, TGS1, THAP12, THBS1, THOC2, THRAP3, TIAL1, TIFA, TIMP3, TJP1, TLE3, TLE4, TLK2, TMCO6, TMED7, TMEM128, TMEM129, TMEM144, TMEM176B, TMEM214, TMEM248, TMEM37, TMEM43, TMEM9, TMX1, TNFAIP1, TNFAIP6, TNKS2, TNRC6A, TNRC6B, TNRC6C, TNXB, TOB1, TOMM70, TOPORS, TOX4, TPD52L2, TPR, TRAPPC2, TRIM38, TRIOBP, TRMT10B, TRPM7, TRPS1, TSC22D2, TSEN34, TSKU, TSPYL1, TSPYL2, TTC3, TTC9C, TTL, TVP23C, TXLNA, TXNDC15, UBA52, UBE2D2, UBE2E1, UBE2E3, UBE2I, UBE4B, UBTF, UCHL3, UNC5D, UPF2, UQCC2, UQCRH, UROS, USP18, USP22, USP33, USP40, USP9Y, UTP20, VAT1, VBP1, VCAN, VCPKMT, VIRMA, VPS11, VPS35, VSTM4, WAC, WASHC5, WBP11, WDR12, WDR26, WDR43, WDR6, WNT4, WSB1, YIPF3, YLPM1, ZBTB20, ZBTB24, ZBTB35, ZBTB43, ZC2HC1A, ZC3H4, ZC3H6, ZC3H8, ZCCHC14, ZCCHC8, ZDHHC20, ZDHHC5, ZFP36L2, ZFP91, ZFX, ZHX2, ZMYM5, ZNF106, ZNF175, ZNF266, ZNF326, ZNF37A, ZNF420, ZNF471, ZNF518A, ZNF544, ZNF669, ZNF674, ZNF721, ZNF816, ZNG1F, ZWILCH
